Paper: PMC8602413
Gene lists read by software from the paper's tables and supplementary files (Rummagene). Names were converted to human gene symbols, whatever the organism studied; row order is not kept.

Column: 42003_2021_2817_MOESM7_ESM.xlsx-genes_under_selection-Unnamed_3
Caption: f-statistic, green and blue dots above the red horizontal line correspond to the FDR **5**  Supplementary Data 5
Genes (129): ADAMTSL3 ANO9 ANXA11 AP3D1 APOBEC2 ARID1B ARIH2 ATG10 ATXN7 BIRC6 BMPR2 CAMK4 CCDC78 CFAP100 CHD3 CLIP1 CNTROB DCAF6 DGKD DICER1 DNAAF5 DNAH2 DNAJB14 DNM3 DOT1L DUSP22 EHBP1 EPB41L5 EPHX3 EPS15L1 EXOC2 FAF1 FOXC1 FSIP2 GGA1 GMDS GPR161 GTF2I GTF2IRD1 GYG1 HAO1 HERC3 HERC5 HERC6 HIVEP2 HLTF IPO9 KHDRBS1 KITLG KLF15 KNTC1 KPNA6 KPNB1 LATS2 LETM1 LMF1 MBIP MBOAT2 MOB3A MRPS18A NAV1 NEIL1 NELFA NFYA NLRC4 NOC2L NOTCH3 NPEPPS NR5A1 NR6A1 NSD2 PAPPA2 PEX3 PFAS PHACTR2 PLAG1 PLPPR1 PMFBP1 PPA2 PPP2R5E PRKAR2A PTDSS2 PTPN9 RAB3GAP1 RERE RFX3 RNF11 RNF24 RSRC2 SAMD11 SDR16C5 SERPINC1 SH3GL3 SIN3A SIRT3 SLC13A5 SLC25A46 SMOX SMTNL2 SNTN SNUPN SPAG16 SPEN SUN1 TBKBP1 THOC7 TNRC6B TREM1 TREML1 TRPS1 TXLNA TXNDC11 USP40 VSTM2A WDPCP WDR89 XPO4 XPO5 YIPF4 ZBTB17 ZBTB37 ZC3H7A ZCCHC24 ZCCHC4 ZCCHC8 ZNF189 ZNF746 ZNF777 ZXDC

Column: 42003_2021_2817_MOESM7_ESM.xlsx-function_of_domestication_genes-Unnamed_0
Caption: f-statistic, green and blue dots above the red horizontal line correspond to the FDR **5**  Supplementary Data 5
Genes (61): ADAMTSL3 APOBEC2 ARID1B ATG10 ATXN7 CAMK4 CNTROB DNAAF5 DNAH2 DNAJB14 DUSP22 EHBP1 EPB41L5 EPHX3 EXOC2 FSIP2 GMDS GTF2I GTF2IRD1 HAO1 HERC5 KITLG KNTC1 KPNA6 KPNB1 LMF1 MBIP MBOAT2 NEIL1 NFYA NOC2L NR5A1 NR6A1 NSD2 PAPPA2 PLAG1 PPP2R5E PTPN9 RERE RFX3 RNF24 RSRC2 SAMD11 SH3GL3 SIN3A SIRT3 SLC25A46 SPAG16 TBKBP1 THOC7 TNRC6B TREM1 TREML1 WDPCP XPO5 ZCCHC24 ZCCHC4 ZCCHC8 ZNF746 ZNF777 ZXDC

Column: 42003_2021_2817_MOESM8_ESM.xlsx-possibility_of_ILSs-Unnamed_1
Caption: of each ancestral component. Source data for b, c were presented in Supplementary Data **7**  Supplementary Data 6
Genes (25): ASAP2 CTNNA3 DEUP1 FAT3 FSIP2 GRIK2 GTF2IRD1 HS6ST3 IMMP2L MOB3A NEURL1 NR6A1 PAPPA2 PCDH15 PPFIA2 PPP2R5E PRUNE2 RNF24 SH3GL3 SIN3A SIRT3 TMEM132D USH2A ZNF385B ZNF777

Column: 42003_2021_2817_MOESM6_ESM.xlsx-introgressive_genes1-Unnamed_5
Caption: the introgression pairs and the corresponding Z-score based on the D-statistics, see Supplementary Data **4**  Supplementary Data 4
Genes (357): AADACL3 ABCA5 ABCC11 ABHD12 ABTB2 ACOXL ADAMTS3 ADAMTSL1 ADGRL2 AGTPBP1 AIG1 AKAP6 AKR1D1 ALDOB ALMS1 ANK2 ANKDD1A ANO1 ANXA6 AP2B1 AP3B1 APBB1IP APOH ARFGEF3 ARHGEF10 ARID4B ARMC2 ASAP2 ASIC2 ASNS ASTN1 ASTN2 ASXL2 ATG4C ATP6V1C1 B3GALNT2 BAALC BBS9 BCL7A BIRC6 BLVRB BRINP2 CACNA2D1 CACUL1 CADPS2 CALCR CALN1 CAMTA1 CAMTA2 CAPN12 CCDC85A CCNY CCSER1 CD244 CD81 CDC42BPA CDH17 CDK14 CEP112 CEP164 CFTR CLUL1 CLVS1 CNTN4 COL19A1 COLGALT2 CPQ CSMD3 CTNNA3 CTNND1 CUL5 CUX1 CWC22 DAB1 DCAF5 DDX4 DENND2C DIABLO DLC1 DLG5 DNAH8 DNAH9 DNAJB14 DRC11 DSC3 DSCAML1 DUS2 DYSF EBF2 EFCAB8 EIF4E3 ELAVL1 ELOVL7 ESR1 EXO1 EXOC6B EXOC7 FAM114A2 FAM167A FANCD2 FAT3 FLRT1 FMNL1 FMO2 FMO4 FRK FRZB FSHR FSIP2 FYN G2E3 GABRG3 GALNT1 GALNTL6 GAS7 GLI3 GNPDA2 GPATCH2 GPC5 GRIA2 GRIA4 GRIK2 GRIK3 GRM7 GRM8 GTF2IRD1 GUCY1A2 GXYLT2 HACE1 HADH HAPLN3 HCN1 HECW1 HERC3 HIBCH HIVEP2 HPS5 HS3ST1 HS6ST3 IL10RA IL10RB IL12RB2 IL23R IL7R IMMP2L INO80C ITM2B JAZF1 KCNAB2 KCNIP3 KCNIP4 KCNQ1 KHNYN KIRREL3 KLHL1 LAMC1 LAMC2 LDLRAD3 LEF1 LONP2 LPCAT1 LRFN5 LRRIQ3 M1AP MACROD1 MACROD2 MAN1A1 MAP7 MARK3 METTL25 MFSD6 MINDY3 MITF MNAT1 MOB3A MPZL2 MRPS9 MTCL2 MTFMT MTMR6 MTMR9 MTSS1 MYLK3 MYO18B MYO1F MYOM2 NACC2 NARS2 NAV2 NAV3 NCOA2 NEO1 NIPAL2 NKAPL NLRC4 NPC1L1 NPHP4 NR6A1 NRCAM NRP1 NRXN2 NRXN3 NTAN1 NUGGC ODC1 OLFML2A OPA3 OSBPL10 OSGIN2 OTUB1 OVGP1 P2RX1 PACSIN3 PAK5 PANX1 PAPPA2 PARN PARP8 PATJ PAX9 PCDH15 PCNX2 PDE7B PDGFD PEX3 PHACTR2 PHF20L1 PHKB PIK3C3 PITPNC1 PKD1L2 PKNOX2 PLA2G4E PLAAT5 PLEKHA7 PLEKHM2 PLPPR1 PNPLA8 POLR1A POLR3A PPP1R9A PPP2R5E PRKDC PRKRIP1 PRMT7 PRUNE2 PSEN2 PTK2B PTPN14 PTPRQ PYROXD2 RAD50 RARB RASGRF2 RB1 RBM47 RDX RFFL RGL1 RIGI RIOK1 RIOK2 RNF24 RPH3AL RSPO2 RYR1 SACM1L SCARA5 SCEL SCFD1 SCN4B SDK1 SDR16C5 SEC22C SEMA3D SEMA5A SETMAR SFXN1 SH3GL2 SH3GL3 SHCBP1 SIN3A SIRT3 SLC17A1 SLC25A21 SLC25A48 SLC28A3 SMURF2 SOBP SORBS1 SOS2 SOX8 SPATA1 SPATA17 SPDYA SPEF2 SSBP3 STK4 STRN3 STT3B SUN1 SYK SYNE1 SYT16 TAF15 TAFA1 TARBP1 TATDN3 TBC1D32 TCHHL1 TCTN3 TEN1 TERT TET2 TG TIPE3 TMEM132D TNFRSF1B TNFRSF9 TRIM32 TTC1 TTC28 TTLL11 TXNDC11 UBAC2 UBE2K UGGT2 UNC79 USH1C USH2A USP24 USP3 USP6NL VARS2 VPS13D VPS39 VPS50 WDFY3 WDR89 WWP1 XPR1 YES1 YWHAB ZBTB17 ZBTB7C ZC3H12C ZFAND3 ZFYVE9 ZMAT4 ZNF385B ZNF407 ZNF521 ZNF536 ZNF608 ZNF777 ZSWIM6 ZZEF1

Column: 42003_2021_2817_MOESM6_ESM.xlsx-introgressive_genes2-Unnamed_5
Caption: the introgression pairs and the corresponding Z-score based on the D-statistics, see Supplementary Data **4**  Supplementary Data 4
Genes (383): AADACL3 AADACL4 ABHD18 ACO1 ACOXL ADAMTSL1 ADGRL2 AGTPBP1 AIG1 AKAP6 ALDOB ALMS1 ANKDD1A ANO1 ANXA6 AP2B1 AP3B1 AP3D1 APBB1IP APBB2 ARFIP2 ARHGEF10 ARHGEF37 ARID4B ARMC2 ASAP2 ASIC2 ASNS ASTN1 ASTN2 ATP2C2 ATP5PB ATP9A BBS9 BCAS4 BCL7A BIN1 BIRC6 BRINP2 C2CD3 CA10 CA12 CACNA1D CAMTA1 CAMTA2 CCDC85A CCNY CCSER1 CD5L CDCA7L CDH17 CDH23 CDK14 CEP112 CEP164 CEP350 CEP89 CFTR CGNL1 CHDH CHRM2 CLDN10 CLRN2 CLVS1 CNTN4 CNTN5 COL19A1 COL26A1 COL6A3 CPE CPQ CROT CSMD3 CTNNA3 CTNND1 CUL5 CUX1 CWC22 DCAF5 DCLRE1A DDAH1 DDX10 DDX4 DENND2C DEPDC1B DIABLO DIS3L DLC1 DMXL2 DNAH8 DNAH9 DNAJB14 DNAJC3 DOCK4 DSCAML1 DUS2 DYSF EBF2 EGR2 ELAVL1 ELOVL7 ESR1 ESRRG EXOC6B FAHD2A FAM114A2 FAM13A FAM167A FANCD2 FARP1 FAT3 FHIT FLRT1 FMNL1 FNTB FOCAD FRK FRZB FSHR FSIP2 FYN G2E3 GABRG3 GALNT7 GAREM1 GAS7 GDA GDNF GNPDA2 GPATCH2 GPC5 GRHL2 GRIA1 GRIA2 GRIK2 GRIK3 GRM7 GRM8 GSTT2B GTF2I GUCA1B GUCY1A2 GXYLT2 HACE1 HAO1 HAPLN3 HCN1 HIBCH HIVEP2 HPSE2 HS2ST1 HS3ST1 HS6ST3 IFI44L IGF1R IL10RA IL10RB IL23R IL7R IMMP2L JAZF1 KCNAB2 KCNB2 KCNQ1 KHDRBS2 KIRREL3 KLHL1 LAMA3 LAMC1 LDLRAD3 LPIN2 LRFN5 LRRIQ3 M1AP MACROD1 MACROD2 MAN1A1 MAP2K1 MAP7 MARK3 METTL25 MFSD6 MINDY3 MITF MNAT1 MPZL2 MROH2B MRPS9 MTCL2 MTFMT MTMR9 MTSS1 MYH10 MYLK3 MYO16 MYO1F MYOM2 NACC2 NARS2 NCOA2 NELL1 NEO1 NFATC2 NFYA NIPAL2 NKAIN2 NLRC4 NMNAT2 NPC1L1 NPHP4 NR6A1 NRCAM NRIP1 NRXN2 NRXN3 NTAN1 OLFM3 OLFML2A OPA3 ORC6 OTUB1 P2RX1 PACSIN3 PAK5 PANX1 PAPPA PAPPA2 PARN PARP8 PATJ PAX9 PCDH15 PDE7B PEX3 PHACTR2 PHKB PIK3C3 PIK3R1 PITPNC1 PKNOX2 PLA2G4E PLAAT5 PLEKHA1 PLEKHA7 PLEKHM2 PLPPR1 PLXNA4 PNPLA8 POFUT3 POPDC1 PPFIA1 PPME1 PPP2R5E PRKDC PRKG1 PRKN PRKRIP1 PRLH PRMT7 PRUNE2 PSAP PTK2B PTPN14 RAB39A RALGAPA2 RARB RASAL2 RASGRF2 RB1 RDX RFFL RFX2 RHPN2 RIOK1 RIOK2 RIPOR2 RNF157 RNF17 RNF24 RPH3AL RSPO2 SCEL SCFD1 SCN11A SCN4B SDK1 SDR16C5 SEMA3D SEMA5A SFXN1 SGCZ SH2D7 SH3GL3 SHCBP1 SIN3A SIRT3 SLC17A1 SLC25A21 SLC25A48 SLC28A3 SLC6A20 SLC8A1 SLITRK6 SMURF1 SMURF2 SNTG1 SORBS1 SORL1 SOS2 SPATA1 SPATA17 SPATA9 SPDYA SPEF2 SPON1 SPRED2 SRD5A1 SSBP3 ST18 ST6GALNAC3 STK4 STRN3 SUPT3H SYK SYNE1 SYT16 TAF15 TAFA1 TANGO6 TBC1D14 TBC1D2B TBC1D32 TBCE TCHHL1 TEN1 TENT4A TERT TET2 TEX35 TJP2 TNFRSF1B TNFRSF9 TNIP1 TPRKB TRIM33 TRIM36 TRRAP TTC1 TTC28 TTLL11 TXNDC11 UBE2K UGGT2 UNC79 USH1C USH2A USP24 USP3 USP6NL VARS2 VPS13D VPS39 WBP1L WDFY3 WDR48 WDR70 WDR89 XKR5 YWHAB YWHAE ZBTB17 ZBTB7C ZC3H12C ZFAND3 ZFYVE9 ZMAT4 ZNF407 ZNF521 ZNF536 ZNF608 ZNF777 ZSWIM6 ZZEF1
